Gene lists read by software from the paper's tables and supplementary files (Rummagene). Names were converted to human gene symbols, whatever the organism studied; row order is not kept.

Genes (8): BAG6, C6orf47, CLIC1, GPANK1, MSH5, PPT2, PRB3, WHR1
Column: 11548_2024_Article_3257.nxml-Table_6-Gesture_index

Paper: PMC11807915
